Source: Rummagene, which extracts columns of genes from supplementary tables. Genes are given as human symbols even where the study used another organism, and not in the table's order.

Genes (15): C1QB, CD68, CP, CSF1R, CTSS, DECR1, DUSP15, HLA-A, LAPTM5, LY86, MPEG1, MSN, SERPINA3, SESN3, TYROBP
Column: mv-v23-987.nxml--Gene
Caption: CD68, CP, CSF1R, CTSS, DECR1, DUSP15, HLA-A, LAPTM5, LY86, MPEG1, MSN, SERPINA3, SESN3, TYROBP (**Table 2**)  Highly represented genes between optic nerve injury (ONI) and CNS neurodegenerative disease (ND) data sets are listedC1QBCD68CPCSF1RCTSSDECR1DUSP15HLA-ALAPTM5LY86MPEG1MSNSERPINA3SESN3TYROBP

Paper: PMC5757855
